Gene lists read by software from the paper's tables and supplementary files (Rummagene). Names were converted to human gene symbols, whatever the organism studied; row order is not kept.

Genes (13): ATF4, BCL11A, GATA1, GATA2, HBB, HBD, HBE1, HBZ, KLF1, RPS18, SCN2A, SOX6, ZBTB7A
Column: 41598_2025_30762_MOESM1_ESM.pdf-0-Gene

Paper: PMC12715185
